Paper: PMC12384034
Gene lists read by software from the paper's tables and supplementary files (Rummagene). Names were converted to human gene symbols, whatever the organism studied; row order is not kept.

Column: biomimetics-10-00542.nxml-Table_2-F; biomimetics-10-00542.nxml-Table_3-F
Genes (11): ATP5PF, F10, F11, F12, F2, F3, F5, F7, F8, F9, RAN

Column: biomimetics-10-00542.nxml-Table_4-F; biomimetics-10-00542.nxml-Table_7-F
Genes (10): ATP5PF, F10, F11, F12, F2, F3, F5, F7, F8, F9
